Paper: PMC13813797
Source: Rummagene, which extracts columns of genes from supplementary tables. Genes are given as human symbols even where the study used another organism, and not in the table's order.

Column: 12951_2026_4920_MOESM1_ESM.docx-3-Gene
Genes (6): IL10 CCL20 IL17RA CCL7 CCL2 IL6
